Gene lists read by software from the paper's tables and supplementary files (Rummagene). Names were converted to human gene symbols, whatever the organism studied; row order is not kept.

Genes (6): KDM6A, DYSF, FECH, ADGRG1, MECP2, ALAS2
Column: 41467_2019_12829_MOESM4_ESM.xlsx-Figure_2d-Unnamed_3; 41467_2019_12829_MOESM4_ESM.xlsx-Figure_2e-Unnamed_3
Caption: Source Data

Genes (7): SOX10, RYR1, PCNT, FLNA, NCF2, TTN, KMT2D
Column: 41467_2019_12829_MOESM4_ESM.xlsx-Supplementary_Figure_7c-Unnamed_3; 41467_2019_12829_MOESM4_ESM.xlsx-Supplementary_Figure_7d-Unnamed_3
Caption: Source Data

Paper: PMC6813315
